Paper: PMC5324270
Source: Rummagene, which extracts columns of genes from supplementary tables. Genes are given as human symbols even where the study used another organism, and not in the table's order.

Column: 12931_2017_Article_524.nxml--Unnamed_0
Caption: were calculated to determine lower and upper cut-off levels for the various cytokines (Table **2**)  Sputum cytokine mRNA levels in control and asthmatic individualsIFN-γIL-4IL-5IL-13IL-10IL-17AIL-17 FIL-22IL-25TNFIL-6IL-1β
Genes (8): IL13, IL10, IL17A, IL6, IL4, TNF, IL22, IL5
